Gene lists read by software from the paper's tables and supplementary files (Rummagene). Names were converted to human gene symbols, whatever the organism studied; row order is not kept.

Genes (15): ACTC1, MAFA, ALDH1L2, DCLK1, ANGPTL2, FAT3, LRRFIP1, GAPDH, PALLD, HGF, COL6A6, METTL14, XRCC5, KLHL23, FBN1
Column: ADVS-12-e04064-s001.docx-3-Gene_Name

Paper: PMC12499426
